Paper: PMC3914923
Source: Rummagene, which extracts columns of genes from supplementary tables. Genes are given as human symbols even where the study used another organism, and not in the table's order.

Column: pone.0088137.s002.doc-0-Gene
Caption: The relative value compared to the control sample was obtained using the 2−ΔΔCT method. **Table S1**  (DOC)  Click here for additional data file
Genes (6): BAX, BCL2L1, BID, CASP8, GAPDH, TP53
